Source: Rummagene, which extracts columns of genes from supplementary tables. Genes are given as human symbols even where the study used another organism, and not in the table's order.

Genes (18): CYP1A1, CYP1A2, CYP1B1, CYP2A13, CYP2A6, CYP2A7, CYP2B6, CYP2C18, CYP2C19, CYP2C8, CYP2C9, CYP2D6, CYP2E1, CYP3A4, CYP3A5, CYP3A7, CYP4A11, CYP4B1
Column: v1.xml-Table_2-Unnamed_0

Genes (7): CYP1A1, CYP1A2, CYP1B1, CYP2C19, CYP2C8, CYP3A4, CYP3A5
Column: v1.xml-Table_3-Unnamed_0

Paper: PMC12376074
